Paper: PMC10980800
Gene lists read by software from the paper's tables and supplementary files (Rummagene). Names were converted to human gene symbols, whatever the organism studied; row order is not kept.

Column: 41598_2024_57987_MOESM4_ESM.xlsx-4个LIN-comRNA-mRNA
Genes (62): AMIGO2, ANXA3, ANXA5, BCAR3, BOP1, CAPRIN2, CARD10, CAV1, CINP, CLMB, COA8, COX16, CYP27B1, DCBLD1, DUS2, DUSP6, EBNA1BP2, EFNB2, FEZ1, GEMIN7, GSDME, HMGA2, HOXB9, IKBIP, ITGA3, ITGA5, JPT1, LDHA, LIMA1, LRRC59, LRRC8C, MRPL14, MRPL28, MRTO4, NPM3, NSUN5, NT5E, NUTF2, OXCT2, PXN, RAP1GDS1, ROS1, RRAS2, SEMA3A, SERPINE1, SH2D5, SLC16A1, SLC20A1, SLC25A39, SLIRP, STX2, TACO1, TGFBR3L, TIMM9, TMEM92, TNFRSF12A, TRMT61A, UBASH3B, UQCC3, VEGFC, WDR54, ZNF114
